Paper: PMC4454153
Gene lists read by software from the paper's tables and supplementary files (Rummagene). Names were converted to human gene symbols, whatever the organism studied; row order is not kept.

Column: srep10879-s1.pdf-6-ZNF679
Caption: Supplementary Information
Genes (5): COL9A1 EXT1 PHACTR1 PRUNE2 SLC7A1
